Paper: PMC9588199 (part 2 of 3)
Gene lists read by software from the paper's tables and supplementary files (Rummagene). Names were converted to human gene symbols, whatever the organism studied; row order is not kept.

Column: NIHMS1839197-supplement-2.xlsx-Table_S1A-Unnamed_62
Caption: features of S4 cells are genes associated with non-sensory epithelium cells (Figures S1B–S1D and **Table S1A**)
Genes (82): ACTB AGPAT3 AGR3 ALDH1A3 ANXA2 APLP2 ARHGEF28 B4GALT4 BRICD5 BTG1 CALML4 CD151 CDO1 CGNL1 CHRNA10 CIB2 CLCA2 CLDN1 CLDN9 COL11A1 COL8A2 COL9A1 COLEC12 COMT CTSV CYP1B1 DKK3 DPYSL3 DSCC1 EFHD1 EGFL6 EGR1 EPCAM F3 FADS2 FRZB GAS2 GIGYF2 GJB2 GJB6 GPR37L1 GSN GSTA2 HES5 HEYL HHATL HTRA1 IGFBP7 JAG1 KRT7 LAMP2 LCAT LOXHD1 MATN4 MDK MLC1 MMP2 MPZL2 NEBL NFIB NMRAL1 OTOA OTOGL OTOL1 OTOP1 PAK1 PAPSS1 PDIA4 PSAP RBBP8 S100A6 SALL3 SERPINE2 SERPINF2 SH3BGRL SLC1A3 SPARC SPRY2 SULF2 TGFB2 TMEM123 TMSB4X

Column: NIHMS1839197-supplement-2.xlsx-Table_S1A-Unnamed_67
Caption: features of S4 cells are genes associated with non-sensory epithelium cells (Figures S1B–S1D and **Table S1A**)
Genes (489): ABCF2 ACADL ACAT1 ACSL4 ACTR3 ACTR6 ADGRV1 ADH5 ADIPOR1 ADPRHL1 AFDN AGBL4 AK2 AKR1A1 AKT3 ALDH9A1 ANKMY2 ANKRD60 ANP32A AP3M2 AP3S1 AP3S2 ARFRP1 ARHGAP17 ARL6IP5 ARPC3 ARPC5 ASS1 ATOH1 ATP1B1 ATP2B2 ATP6V1E1 AVL9 BAG3 BAG5 BAIAP2L2 BBOX1 BPIFB2 BRSK2 BTBD10 BTF3 BTG2 C1QBP C1QTNF4 CA9 CACNB2 CALB2 CALM2 CAST CASZ1 CCDC13 CCDC167 CCDC88C CCNJ CCT6A CCT7 CCZ1 CD47 CDC42EP4 CDCP2 CDK5RAP2 CDKL1 CERKL CETN2 CFAP126 CFAP20 CFAP251 CFAP43 CFAP52 CHGA CHRNA1 CHRNA10 CHST9 CIB3 CIP2A CIRSR CISH CLK1 CLN6 CLRN1 CLXN CNIH1 COQ2 COQ7 COX6C CPSF3 CRABP1 CRIP2 CSGALNACT2 CSRNP3 CSTF2 CTHRC1 CTSH CXCL14 CYB5B CYCS DARS1 DAW1 DCAF12 DCAF13 DCHS2 DCK DCLK1 DDX19B DDX31 DDX41 DDX49 DECR2 DERA DIXDC1 DLK2 DLL1 DNAAF6 DNAH5 DNAI1 DNAI2 DNAJA1 DNAJB13 DNAJC12 DNAJC5B DNAL4 DNASE1 DNPEP DOT1L DPP7 DRG1 DTD1 DTNBP1 DUSP14 DUSP19 DUSP4 DYNLT1 ECI1 EFHC1 EIF2B2 EIF3D EIF4E2 EIF4EBP1 ELOVL2 EML5 ENDOG ENOPH1 EPB41 ERICH3 ERP29 ESD EXOC1 EXOC7 EXOSC1 EXOSC2 FAF2 FAM174B FAM3C FASTKD4 FBRSL1 FDFT1 FDPS FEZ2 FKBP7 FMR1 FNDC3A FXYD6 GALNT9 GATAD1 GEMIN2 GFI1 GGCT GLRX3 GMPPB GNG10 GNG13 GNG2 GORASP2 GPC3 GPS1 GRXCR1 GSTO1 GTF2A2 GTPBP4 HIPK2 HIPK3 HMGB3 HMOX2 HNRNPM HPCAL1 HS3ST4 HSPA2 HSPB9 HTATIP2 HTR3A HVCN1 HYDIN HYOU1 IDI1 IFT22 IFT38 IFT46 IFT52 IFT57 IGSF21 ILF2 IQCK IRX2 ITPK1 JAG2 JUP KCNA4 KCNAB2 KCNB2 KCNH7 KCNJ2 KCNK3 KCNQ2 KCTD7 KIAA0408 KIAA0513 KIAA1191 KIAA1549 KLHDC2 KRT20 KSR1 L3HYPDH LAMTOR3 LAMTOR5 LANCL2 LDAF1 LEPROTL1 LHFPL4 LHFPL5 LHX3 LINGO3 LMO1 LNPK LRGUK LRRC73 LRTM2 LSAMP LYPLA2 LZTR1 MANF MAP1B MAP1LC3A MAP2K5 MAP3K19 MAPK10 MAPRE1 MARCKS MBIP MCF2L2 MCOLN3 MCTS1 MDH2 ME1 MED10 MED27 MGMT MIEN1 MINDY4B MKKS MKRN1 MLF1 MMS19 MORN5 MPC1 MPZL3 MRPL28 MSMO1 MTCH2 MTCL2 MTCL3 MTFR1 MTFR1L MTPN MTX2 MYO3B MYO6 MYO7A MZT1 NAALADL2 NAPB NAV2 NCAM1 NDUFV2 NECAB3 NELL1 NEURL1 NFASC NFIA NFU1 NHLH1 NHLRC2 NMD3 NME3 NMRK2 NMS NOL11 NONO NPTN NR0B1 NREP NRG4 NRXN3 NSG1 NT5C3B NTM NUCKS1 NUDT7 NUP62 NXN OAT OAZ1 OCIAD1 OCM OLA1 ORMDL1 PABPC1 PAFAH1B2 PALLD PAX2 PCDH15 PDHA1 PDHB PDRG1 PES1 PGD PGM2 PHYH PITPNB PKIG PLCXD3 POLR1D POMP PPA2 PPID PPP1CB PPP1R14D PPP2CA PRDX3 PSMA2 PSMA6 PSMA7 PSMB1 PSMB2 PSMB3 PSMC6 PSMD12 PSMD9 PSME3 PTBP1 PTBP3 PTGES2 PTPN3 PTPRZ1 PXMP4 RAB36 RAB3IP RAC3 RALGPS2 RAMAC RAVER2 RBBP4 RBKS RBM24 RDX REXO2 RFWD3 RHBDD2 RIMS2 RNF224 RNPS1 RPE RPL12 RPL22L1 RSBN1L RSPH1 RSU1 RUNX1T1 SARNP SCHIP1 SCN5A SDCBP SEC13 SEH1L SEMA3F SETD7 SF3A3 SFXN3 SH2D4B SIKE1 SIPA1L2 SKIC8 SLC17A6 SLC17A8 SLC25A22 SLC25A32 SLC25A39 SLC35B1 SLC9A7 SLITRK4 SMARCB1 SMARCE1 SNAPC5 SNRPD3 SNX12 SOCS3 SPRYD7 SPTSSB SSBP2 ST3GAL6 STARD10 STARD4 STARD5 STK32A STMN1 SUGT1 SYT14 TAGLN3 TANC2 TBC1D14 TBL1XR1 TCP1 TEKT4 TESC TFG TGFBRAP1 TGIF1 THAP4 THBS1 TIMM22 TIMM23B TIPE1 TJAP1 TJP1 TMC1 TMEM106C TMEM132B TMEM138 TMEM183A TMEM184A TMEM229B TMEM35A TMEM9 TMPRSS3 TMPRSS7 TMT1A TNIP1 TOM1 TOX TRA2A TRAFD1 TRAPPC6B TRIAP1 TRMT61A TRUB1 TSPAN5 TSPO TTC8 TUBB4B TVP23B TXNDC15 TYW1 UBE2B UBE2J2 UBE2L3 UCHL1 UCHL5 UROD USB1 USP16 UTP15 VAMP4 VAPA VAPB VHL VMA12 VPS29 VPS72 VSIG10L WDR89 XBP1 XIRP2 YBX1 YBX3 YIPF1 YPEL5 ZCCHC17 ZDHHC13 ZFYVE21 ZNF516

Column: NIHMS1839197-supplement-2.xlsx-Table_S1A-Unnamed_73
Caption: features of S4 cells are genes associated with non-sensory epithelium cells (Figures S1B–S1D and **Table S1A**)
Genes (28): AGR3 CD151 CD82 CDO1 CLDN1 CLDN8 CLDN9 CLIC5 DKK3 EFHD1 GJB2 GJB6 HES5 HHATL HTRA1 IGFBP7 JAG1 KRT19 LCAT MATN4 MPZL2 NMB OTOGL OTOL1 PTN SERPINF2 SLC1A3 SPARC

Column: NIHMS1839197-supplement-2.xlsx-Table_S1A-Unnamed_78
Caption: features of S4 cells are genes associated with non-sensory epithelium cells (Figures S1B–S1D and **Table S1A**)
Genes (65): AK1 ATP13A5 ATP1A1 ATP1B1 ATP2B2 BDNF CA7 CABP2 CALML4 CENPX CHRNA10 CHST11 CIB2 CITED4 CLTA CLXN CMTM8 CPEB4 CRYBA4 DBF4B DCLK1 DCLK3 DSCC1 DYNC2I1 FGF10 FSCN2 GPX2 HCN1 INPP5F ISL1 KCNG4 KIF18A LMO7 LOXHD1 LTK LYSMD2 MCUB MYO3A MYO6 MYO7A NELL1 NMS OCM OLFM1 OSBPL6 PJVK PPP1R14D RABL6 RGS2 RRAD SCN3B SCN5A SGK1 SH2D4B SLC7A14 SMIM5 TAFA4 TESC TIPE1 TLL2 TMC2 TMEM255B TMPRSS7 TNNC2 UBTD2

Column: NIHMS1839197-supplement-2.xlsx-Table_S1A-Unnamed_84
Caption: features of S4 cells are genes associated with non-sensory epithelium cells (Figures S1B–S1D and **Table S1A**)
Genes (35): ADGRG6 AGR3 AGRN APLP2 APP BSG BTG1 CD151 CD81 CGNL1 CLDN1 COL5A1 COMT EPCAM F3 FRZB GIGYF2 GJB2 GSN HTRA1 KRT7 MATN4 MDK OTOL1 PDIA4 PRSS35 PTN SCG5 SEMA6D SPARC SYNE2 TIMP2 TMSB4X UACA ZBTB20

Column: NIHMS1839197-supplement-2.xlsx-Table_S1A-Unnamed_89
Caption: features of S4 cells are genes associated with non-sensory epithelium cells (Figures S1B–S1D and **Table S1A**)
Genes (333): ABCF2 ABLIM2 ACKR4 ACP1 ACSM5 ADAMTS3 ADAT2 ADPRH AFTPH AGBL4 AK1 ALCAM ALDH6A1 AMPH ANGPT1 ANKH AP3B2 ARL6 ASNS ASS1 ATP13A5 ATP1A1 ATP1B1 ATP23 ATP2B2 ATP6V0A1 ATP6V0B ATP6V0E1 ATP6V0E2 ATP6V1G1 ATP8B1 B3GLCT BAG2 BBOX1 BDNF BMP2 BRD7 CA7 CA9 CABP2 CACNA1D CADM2 CALM2 CALML4 CARHSP1 CASZ1 CBY1 CCDC107 CCDC77 CCDC85A CCSER1 CD82 CDH4 CDH6 CDK14 CDKL2 CENPX CEP112 CFAP61 CHGA CHN1 CHRNA1 CHRNA10 CHRNA9 CHST8 CHST9 CIB2 CITED4 CLCN1 CLIC5 CLIP4 CLRN2 CNKSR2 COQ9 CPZ CRBN CREG2 CRISPLD1 CRNKL1 CYP26A1 DACH2 DBF4B DCBLD1 DCLK1 DENND5B DHRS3 DISP3 DLG2 DMD DNAAF6 DNAH5 DNAJB13 DNAJB14 DNAJC5B DNER DPF3 DPYSL3 DSCC1 DYNC2I1 DYNLT3 EEPD1 EIF1B EIF4E3 ELFN1 ELMOD1 ELOVL2 ELOVL4 ENDOG ENPP4 ENTREP1 EPS15 EPS8L2 ESYT2 ETNPPL EXOC1L EXOSC1 EYA1 EYS FAIM2 FAM3C FBXO32 FGF10 FGF3 FGFR1OP2 FSTL4 GABARAPL2 GAL3ST1 GAREM1 GIPC3 GLB1L2 GLTP GMPPB GPAT3 GPR78 GPS1 GPX2 GRAMD1C GRTP1 GTF2A1 GTPBP10 HAPLN4 HDHD3 HEATR5A HMBOX1 IGHMBP2 INPP5F IP6K2 IPO13 IQGAP2 ISL1 ITM2B KCNA10 KCNAB1 KCNAB2 KCNB2 KCNK1 KCNQ5 KHDC4 KIAA1958 KIF18A KIF5B LACTB2 LBH LDHA LDLRAD1 LEPROTL1 LGALSL LHFPL5 LHX3 LMBRD1 LMO1 LMO7 LOXHD1 LPIN2 LRRN1 LRTOMT LTK LYSMD2 MACROH2A1 MAP4 MAPK8IP3 MCUB MDH2 ME1 MGAT4B MGAT4C MKS1 MLST8 MMD MPC1 MPP2 MPV17L2 MTMR14 MTSS1 MYLK4 MYO16 MYO3A MYO6 MYO9B MYT1L NAA20 NAE1 NDFIP1 NDUFA10 NDUFA5 NDUFV1 NDUFV2 NEBL NECAP1 NEDD4 NELL1 NKAIN4 NME1 NMNAT2 NPTN NR1D2 NRG3 OAT OCM OGFOD1 OLFM1 OMA1 OPTN OSBPL11 OSBPL6 OSBPL8 PACRG PAK3 PARP16 PARP6 PCBP2 PCLO PDLIM1 PENK PEX10 PGAM1 PGM2L1 PID1 PIGY PODXL2 PPP1R1C PTPRZ1 PXMP4 RAB11A RAB15 RAB36 RABL6 RALGAPA2 RALY RARB RBFOX3 RBKS RDH12 RERG ROCK1 RORA RPL7L1 RPP25 RRAGA RXRA SAMD11 SAYSD1 SCG3 SCN3B SGK1 SH2D4B SH3BGRL3 SIK1 SLC16A7 SLC17A8 SLC25A22 SLC26A4 SLC7A14 SLC7A2 SLCO3A1 SLF1 SMAP2 SMIM11 SMTNL2 SPATA6 SPATS2L SQLE SRD5A1 SRGAP1 STAC STK32A SULF1 SYBU SYNGR1 SYT12 TAFA4 TCHP TDRD3 TEX30 THAP5 TIPE1 TMBIM4 TMCC2 TMEM108 TMEM117 TMEM229B TMEM9 TMEM9B TMPRSS3 TMPRSS7 TNC TNNC2 TOX2 TPD52L1 TPI1 TRHDE TRIB3 TRIM24 TTC28 TTYH3 TUSC3 TWF2 UBASH3A UGGT1 UQCRC1 USH2A UTRN VIM VPS33A WBP2 WDFY2 WDR1 YRDC YWHAB ZDHHC3 ZMAT4 ZNF385B ZSWIM7

Column: NIHMS1839197-supplement-2.xlsx-Table_S1A-Unnamed_95
Caption: features of S4 cells are genes associated with non-sensory epithelium cells (Figures S1B–S1D and **Table S1A**)
Genes (81): ADGRG6 AGR3 AGRN ANO2 BEGAIN BTG1 C2CD4A CADM1 CALB2 CDC14A CGNL1 CLDN1 COL5A1 CSRP2 DAP DKK3 DUSP1 EFHD1 EGR1 EHD3 EPCAM F3 FADS2 FMN1 FOS FRZB GIGYF2 GJB2 GJB6 GRAMD2B HHATL HPCAL1 HTRA1 HYDIN IFITM3 IGFBP7 IL1RAP JUN KCNA6 KCNJ2 KREMEN1 KRT19 KRT222 KRT7 LCAT LFNG MATN4 MID1IP1 MMP2 NCOR2 NELFA OTOG OTOGL OTOL1 PCP4 PIM3 PRSS35 PSD3 PTN RAB6A RBBP8 RTN1 S100A6 SCD5 SEMA6D SERPINE2 SERPINF2 SERPINI1 SLC1A3 SMARCA2 SMOC2 SPARC SPTSSB STMN1 STOX1 TMEM123 TMSB4X TUBB2A TUBB2B UACA ZBTB20

Column: NIHMS1839197-supplement-2.xlsx-Table_S1A-Unnamed_100
Caption: features of S4 cells are genes associated with non-sensory epithelium cells (Figures S1B–S1D and **Table S1A**)
Genes (75): ADAMTS1 AGR3 AHNAK2 ALDH1A3 ANXA2 ANXA8 CD151 CD82 CDO1 CHST15 CLDN1 CLDN9 CNN3 CNP COL11A1 COL14A1 CSRP2 CYP1B1 DDIT4 DUSP1 DUSP6 EFHD1 EGFL6 EGR1 EZR FADS2 FNDC3B FRZB GGT1 GIGYF2 GJB2 GJB6 HES1 HES5 HEYL HHATL HTRA1 ID1 ID2 IGFBP7 ITGA2 ITGB8 KCNJ16 KRT19 LITAF LRRN4 MATN4 MMP2 MPZL2 NDRG1 NEK6 NIBAN2 NINJ2 NOTCH1 NR4A3 OTOGL PLD1 PLIN2 QKI RAB4A RARRES2 RBBP8 RBP5 S100A10 S100A6 SALL3 SERPINF2 SLC35F1 SOX10 SOX6 SPARC SPRY2 STARD9 TMSB4X ZHX3

Column: NIHMS1839197-supplement-2.xlsx-Table_S1A-Unnamed_106
Caption: features of S4 cells are genes associated with non-sensory epithelium cells (Figures S1B–S1D and **Table S1A**)
Genes (996): AARSD1 ABCA3 ABCA5 ABCF2 ACADL ACAT1 ACBD3 ACO2 ACOT13 ACOT7 ACOT8 ACSL4 ACTR1A ACTR3 ADAMTS12 ADCY3 ADGRV1 ADH6 ADIPOR1 ADPRHL1 AFDN AGBL4 AHSA1 AIFM1 AIMP1 AIMP2 AK1 AK8 AKAP17A AKAP9 AKNAD1 AKR1A1 AKT3 AMER3 AMY2A ANAPC13 ANAPC4 ANKMY2 ANKRD24 ANKRD46 ANKRD60 ANO2 ANP32A AP1AR AP1B1 AP2A2 AP3B2 AP3D1 AP3M2 AP3S1 APBA1 API5 APOO ARFRP1 ARHGAP17 ARID3B ARL13B ARL14EP ARL2BP ARL6 ARL6IP1 ARL6IP4 ARL6IP5 ARMC1 ARMC2 ARPC4-TTLL3 ARPP19 ARRDC1 ASS1 ATG3 ATOH1 ATP1B1 ATP2B2 ATP5F1C ATP5IF1 ATP5MC1 ATP5MC3 ATP5MF ATP5MK ATP5PB ATP5PD ATP6AP2 ATP6V0A1 ATP6V0B ATP6V0C ATP6V0D1 ATP6V0E2 ATP6V1B2 ATP6V1C1 ATP6V1E1 ATP6V1G1 ATP6V1H AVL9 B4GALNT3 BAALC BAG5 BAIAP2L2 BAZ1B BAZ2B BBIP1 BBOX1 BBS5 BCL2 BCL7A BDNF BEGAIN BEND7 BMP2 BORCS7 BORCS8 BPIFB6 BRD3 BRSK2 BTBD10 BTF3 BUD31 C1QBP C1QTNF4 CABP1 CACFD1 CACNA1D CACNB2 CADM2 CALB2 CALM1 CALM2 CAPRIN1 CARHSP1 CAST CASZ1 CCDC107 CCDC13 CCDC167 CCDC177 CCDC25 CCDC39 CCDC43 CCDC90B CCNJ CCT2 CCT4 CCT6A CCT7 CCT8 CDC50A CDCP2 CDH23 CDK5RAP2 CDKL1 CEBPZ CEP170 CERKL CERS5 CFAP126 CFAP144 CFAP20 CFAP251 CFAP43 CFAP44 CFAP52 CFAP61 CHGA CHGB CHMP3 CHRNA1 CHRNA10 CHST9 CHURC1 CIB3 CIP2A CIRSR CISH CITED4 CKB CLINT1 CLN6 CLRN1 CLRN2 CLTB CLXN CMTM4 CNKSR2 COA3 COG2 COL13A1 COMMD4 COMMD9 COPS2 COPS9 COQ2 COQ6 COQ7 COX19 COX20 COX4I1 COX5A COX6C COX7A2 COX7B COX7C COX8A CPEB4 CRABP1 CREBL2 CRIP2 CRYBA4 CRYZL1 CSGALNACT2 CSPP1 CSRNP3 CSTF2 CTHRC1 CTSC CTSH CUL1 CUTA CXCL14 CYB5B DACH2 DAW1 DCAF12 DCAF13 DCDC2 DCHS2 DCK DCLK1 DCLK2 DDRGK1 DDX1 DDX19B DDX31 DENR DERA DHRS7B DLG2 DLK2 DLL1 DNAAF11 DNAAF6 DNAH5 DNAI1 DNAI2 DNAJA1 DNAJA4 DNAJB12 DNAJB13 DNAJB6 DNAJC12 DNAJC15 DNAJC5B DNAL4 DNER DNPEP DOCK3 DOHH DOLPP1 DOT1L DPCD DPH3 DPP7 DPY30 DRC1 DRC11 DRC8 DRC9 DRG1 DTD1 DTNBP1 DTWD1 DUSP19 DUSP4 DYDC1 DYNLL2 DYNLRB1 DYNLT1 DYNLT2B EAPP EBAG9 ECI1 EEF1A2 EFCAB10 EFHC1 EHD3 EHD4 EIF2B2 EIF2B3 EIF2S3 EIF3A EIF3D EIF3I EIF4E2 ELAVL1 ELFN1 ELMOD1 ELOVL2 ELOVL4 ELP2 EMC7 EML5 ENDOG ENOPH1 EPB41 EPS8 ERC2 ERICH3 ERP29 ESPN EXOSC1 EXOSC2 EXOSC7 EXOSC8 EYS FAM107A FAM107B FAM168A FAM168B FAM169A FAM174B FAM32A FAM3C FBRSL1 FBXO22 FBXO32 FDFT1 FDPS FEZ2 FGF10 FGFR2 FIP1L1 FKBP1B FKBP1C FKBP4 FKBP7 FMR1 FRMD4B FSCN2 FUBP1 FUNDC1 FXR1 G3BP2 GABARAPL2 GALNT9 GATAD1 GCC2 GCSH GEMIN2 GET1 GET4 GFI1 GFM1 GFUS GGCT GIPC3 GLB1L2 GLT1D1 GLT8D1 GLTP GMPPB GNAI2 GNAO1 GNG10 GNG13 GNG2 GPAT3 GPATCH11 GPC3 GPN2 GPR85 GPS1 GPX2 GRAMD2B GRIA2 GRTP1 GRXCR1 GSTO1 GTF2A2 GTF2F2 GTPBP10 H2AZ1 HARS1 HAT1 HIBADH HIPK2 HIPK3 HLCS HMG20B HMGB3 HMGN5 HMOX2 HNRNPM HNRNPU HPCAL1 HPS3 HS3ST5 HSF5 HSPA4L HSPD1 HSPE1 HTR3A HYDIN HYOU1 HYPK IFT20 IFT22 IFT27 IFT46 IFT54 IFT57 IGSF21 IMMP2L IMMT INPP5F IQCK IQUB IRX2 ISCA1 ISCA2 ITPA ITPK1 IWS1 JAG2 JPT1 KCNA10 KCNA3 KCNA4 KCNAB2 KCNB2 KCNH7 KCNJ2 KCNK1 KCNK3 KCNQ2 KCTD7 KHDRBS3 KIAA0408 KIAA0513 KIAA1210 KIAA1549 KIF16B KIF1A KIFAP3 KLF12 KLHDC2 KLHL33 KRR1 KSR1 L3HYPDH LAMP1 LAMTOR3 LAMTOR5 LANCL2 LARS1 LDB3 LEKR1 LHFPL4 LHFPL5 LHX3 LIAS LINGO3 LIPT2 LMO1 LNPK LNX1 LOXHD1 LPGAT1 LRGUK LRRC18 LRRC46 LRRC73 LRRN1 LRTM2 LRTOMT LSAMP LSM10 LYAR LYPLA2 LYSMD2 LZTR1 MACROH2A2 MAD2L2 MALSU1 MAN2B2 MANF MAP1B MAP1LC3A MAP2K5 MAP3K19 MAP4 MAPK10 MAPK6 MAPK9 MARCHF5 MARCKS MATR3 MBIP MCF2L2 MCOLN3 MCRIP1 MCTP1 MCTS1 MCUB MDH1 MDH2 ME1 MED10 MED12L MED21 MED27 METTL14 MFSD1 MICOS10 MIEF1 MINDY4B MKRN1 MLEC MLF1 MLF2 MMD MMS19 MORN5 MPC1 MPST MPV17L2 MPZL3 MRPL19 MRPL27 MRPL28 MRPL32 MRPL33 MRPL34 MRPL35 MRPL42 MRPL47 MRPL51 MRPL57 MRPS11 MRPS18C MRPS27 MRPS6 MSANTD4 MSMO1 MTCH2 MTCL2 MTCL3 MTERF3 MTFR1 MTFR1L MTMR9 MTPN MTSS1 MTX2 MYCBP MYO3B MYO6 MYO7A MYT1 MZT1 NACA NAE1 NAPB NAV2 NBEA NBEAL1 NCAM1 NCBP2 NDUFA1 NDUFA10 NDUFA13 NDUFA5 NDUFA6 NDUFA7 NDUFAF4 NDUFAF7 NDUFB1 NDUFB2 NDUFB5 NDUFB6 NDUFB7 NDUFB8 NDUFS1 NDUFS3 NDUFS5 NDUFS6 NDUFS7 NDUFV2 NECAB3 NEDD4 NEK10 NELFCD NELL1 NEURL1 NEURL1B NEXMIF NFASC NHERF2 NHLH1 NHSL1 NIF3L1 NINJ1 NKAP NME1 NME2 NME5 NME7 NMRK2 NMS NOB1 NOL8 NONO NOP16 NPTN NREP NRF1 NRG4 NRXN3 NSG1 NSG2 NT5C3B NTM NTPCR NUCKS1 NUDCD1 NUDT16L1 NUDT7 NUP62 NXN OAT OAZ1 OCM ODAD2 ODAD4 OGFOD1 OGFOD3 OLA1 OLFM1 OPCML ORMDL1 OSBPL11 OSBPL1A OSBPL8 OSCP1 OTOF OTUD7A P2RX6 PABPC1 PACRG PAFAH1B2 PAICS PAIP1 PAK3 PALLD PANK2 PARP1 PAX2 PCDH15 PCDH20 PCDH9 PCID2 PCLO PCP4 PCYOX1L PDHA1 PDHB PES1 PFDN2 PFKL PGLS PGM2L1 PGRMC1 PGRMC2 PHYH PICK1 PJVK PKIG PLAA PLCXD3 PLS1 PLS3 PLSCR5 PMM2 PMPCB PNN PODXL2 POLDIP2 POLR1D POLR2E POLR2J POMGNT2 POP5 PPFIBP2 PPID PPM1H PPM1K PPP1R14D PPP1R7 PPP2R5E PRDX3 PRELID1 PRKAR1B PRMT9 PRPF8 PSD3 PSMA1 PSMA2 PSMA3 PSMA4 PSMB1 PSMB2 PSMB3 PSMC3 PSMC5 PSMC6 PSMD12 PSMD9 PSME3IP1 PTBP1 PTBP3 PTER PTGES3 PTPN3 PTPRQ PTPRZ1 PWP1 PYGB RAB11A RAB11FIP1 RAB15 RAB36 RAB3IP RAB5A RAB8A RABL6 RALGPS2 RALY RAMAC RAVER2 RBBP4 RBFOX2 RBKS RBM19 RBM24 RBM25 RBM38 RBM5 RERG RETREG3 REXO2 RFC5 RFWD3 RGS12 RIMBP2 RIMS2 RNF123 RNF220 RNF224 ROBO1 ROGDI ROPN1L RPA3 RPE RPGR RPL22L1 RPL27 RPL27A RPL30 RPL38 RPL7L1 RPS11 RPS19 RPSA RSBN1L RSPH1 RSPH9 RSRC1 RTCA RTF1 RUNX1T1 SCAMP3 SCG3 SCN3B SCN5A SCOC SDCBP SDF4 SDHAF3 SDHAF4 SDK1 SDR42E2 SEC13 SEH1L SEMA3F SEMA6D SERPINI1 SF3A1 SF3A3 SFXN3 SGCB SGF29 SGPP2 SH2D4B SH3GL2 SH3GLB2 SHANK2 SHTN1 SIKE1 SIPA1L2 SKIC8 SLC17A5 SLC17A6 SLC17A8 SLC25A22 SLC25A32 SLC35A4 SLC4A8 SLC7A14 SLC7A6OS SLC9A7 SLC9A9 SLITRK4 SMARCE1 SMC3 SMDT1 SMIM20 SMPX SNAP91 SNAPC5 SNF8 SNRPD1 SNRPD3 SNRPF SOD1 SON SPG7 SRD5A1 SREBF2 SRSF5 SRSF7 SSBP2 ST13 ST8SIA6 STARD10 STARD4 STAU1 STK39 STRAP STRBP STT3A SUGT1 SYF2 SYN3 SYNGR1 SYNRG SYS1 SYT14 TAB1 TAGLN3 TANC2 TBC1D14 TBC1D19 TBCA TBL1XR1 TBL2 TCHP TCP1 TDRD3 TEKT1 TEKT4 TFG TFPI THAP4 THBS1 THOC5 THOC7 THRAP3 TIAL1 TIMM10 TIMM17A TIMM23B TIPE1 TJAP1 TM2D2 TM2D3 TMBIM4 TMC1 TMC2 TMCC2 TMED7 TMEM106B TMEM106C TMEM132B TMEM184A TMEM185A TMEM229B TMEM254 TMEM255B TMEM35A TMEM50A TMEM53 TMEM60 TMEM9 TMIE TMPRSS3 TMPRSS7 TMTC3 TMX2 TNIP1 TOM1 TOX TOX2 TPM1 TRA2A TRAFD1 TRAPPC2L TRAPPC4 TRAPPC6B TRIAP1 TRIB2 TRIB3 TRMT61A TRUB1 TSPAN13 TSPAN15 TSPAN5 TTC12 TTC19 TTC7A TTC8 TTYH3 TUBB4B TUBG1 TUSC3 TVP23B TWF1 TWF2 TXNDC15 TXNDC9 TYW1 UBAC2 UBE2D1 UBE2T UBR3 UCHL1 UCHL5 UGDH UQCR10 UQCR11 UQCRB UQCRC2 UQCRQ UROS USB1 USH2A USP10 USP16 USP33 VAMP4 VAPA VAPB VMA12 VMP1 VOPP1 VPS25 VPS29 VPS33A VTI1A WAC WASHC3 WBP4 WDFY2 WDR89 WSCD2 XIRP2 XPNPEP1 XPO5 XRN2 YBX1 YIPF1 YPEL1 ZBBX ZC3H10 ZC3H11A ZCCHC17 ZCRB1 ZDHHC13 ZDHHC7 ZFAND4 ZFYVE19 ZFYVE21 ZMPSTE24 ZMYND10 ZMYND12 ZNF385B ZNF516 ZNF639 ZNF706 ZSWIM7

Column: NIHMS1839197-supplement-2.xlsx-Table_S1A-Unnamed_111
Caption: features of S4 cells are genes associated with non-sensory epithelium cells (Figures S1B–S1D and **Table S1A**)
Genes (8): CALM2 DDIT3 GADD45B IRF7 LRRN4 MAFF MYC PMP22

Column: NIHMS1839197-supplement-2.xlsx-Table_S1A-Unnamed_117
Caption: features of S4 cells are genes associated with non-sensory epithelium cells (Figures S1B–S1D and **Table S1A**)
Genes (26): AGRN APLP2 APP CD151 CLCA2 COL8A2 COL9A1 DKK3 EFHD1 GIGYF2 IGFBP7 JAG1 KREMEN1 LCAT LRPAP1 MATN4 OTOL1 PRSS35 PSAP SERPINF1 SERPINF2 SLC1A3 SPARC STOX1 SYNE2 TECTA

Column: NIHMS1839197-supplement-2.xlsx-Table_S1A-Unnamed_122
Caption: features of S4 cells are genes associated with non-sensory epithelium cells (Figures S1B–S1D and **Table S1A**)
Genes (193): ACADL ACTB ADGRG6 ADH5 ADPRHL1 AK2 AKR1A1 ANKRD28 ANKRD60 ARPC5 ASS1 ATOH1 ATP6AP1 BBOX1 BPIFB2 BRD3 BTBD10 BTG1 BTG2 C1QTNF4 C2CD4A CA9 CALB2 CCDC88C CCNJ CD47 CDC42EP4 CDCP2 CDKL1 CFAP251 CHRNA1 CHRNA10 CIP2A CISH CLK1 COL9A1 COMT CRIP2 CSGALNACT2 CSRNP3 CST3 CSTF2 CTHRC1 CTSH CXCL14 DCAF12 DCAF13 DCHS2 DDX41 DLK2 DLL1 DNASE1 DPP7 DUSP14 DUSP4 EFHC1 EGR1 EIF4EBP1 EML5 ENOPH1 EPB41 EPCAM ESD EXOC7 FADS2 FAM174A FAM174B FMR1 FNDC3A FOS FUT9 FXYD6 GNG13 GNG2 GORASP2 GRXCR1 GSN GSTA2 GTF2A2 HIPK2 HMGB3 HNRNPM HOPX HPCAL1 HS3ST4 HSPA5 HTATIP2 HTR3A HVCN1 HYOU1 IFT57 IGSF21 ITPK1 JAG2 JUP KCNA4 KCNH7 KCTD7 KIF19 KRT20 KSR1 L3HYPDH LANCL2 LDAF1 LHX3 LINGO3 LMO1 LRRC73 LZTR1 MAP1LC3A MAP2K5 MAP3K19 MAPK10 MARCKS MDK MED27 MGMT MINDY4B MLF1 MMS19 MTCL2 MTPN NAALADL2 NAV2 NFIA NFU1 NHLH1 NHLRC2 NMS NR0B1 NREP NRG4 NSG1 NTM ORMDL1 PAFAH1B2 PCDH15 PGD PGM2 PHYH POMP PTBP1 RAB36 RAVER2 RDX REXO2 RFWD3 RIMS2 RNF224 RPL12 RPN2 RUNX1T1 SEMA3F SETD7 SFXN3 SIKE1 SLC25A32 SLC25A39 SLITRK4 SOCS3 SPTSSB SSBP2 ST14 ST3GAL6 STK32A STMN1 SULF2 TAGLN3 TEKT4 TESC TGFBRAP1 TGIF1 THAP4 TJP1 TMEM132B TMEM184A TMSB4X TMT1A TSPAN5 TTC8 TTYH2 TUBB2B UACA UCHL5 UROD USB1 VAPB VSIG10L XBP1 YPEL5 ZBTB20 ZDHHC13 ZNF516

Column: NIHMS1839197-supplement-2.xlsx-Table_S1A-Unnamed_128
Caption: features of S4 cells are genes associated with non-sensory epithelium cells (Figures S1B–S1D and **Table S1A**)
Genes (40): AMIGO2 ARNT ATP2B1 ATP8B1 B3GLCT CAB39L CABP2 CD82 CHRNA9 CLCN1 CLIC5 CPZ CREG1 DENND5B DOCK3 DYNC2I1 EPHA5 FAIM2 FSCN2 GADL1 GPR78 GRAMD2B KCNAB1 LDHA NKAIN4 NMB NPHP3 OSBPL6 PLEKHB1 PTN RASD2 RPP25 SCG2 SCG3 SCN3B SULF1 TAFA4 TMCC2 TNC TNNC2

Column: NIHMS1839197-supplement-2.xlsx-Table_S1A-Unnamed_133
Caption: features of S4 cells are genes associated with non-sensory epithelium cells (Figures S1B–S1D and **Table S1A**)
Genes (40): ABCC1 ANKZF1 CLN5 CMTM7 COX11 DGKH DNAI1 GAN GATA3 GZF1 IDNK ISL1 KIAA1549L LSG1 LYSMD4 MIS18A MRPL15 NAALADL2 NAIF1 NCOA5 NSL1 PANK2 PIK3IP1 POLA1 PPCDC RDM1 RSPRY1 RXRA SFMBT2 SHISA9 SPON1 TECTB TGFBR1 TMEM53 TMPRSS9 TOR1AIP2 UBE3D WASF3 WDR37 ZFP64

Column: NIHMS1839197-supplement-2.xlsx-Table_S1A-Unnamed_144
Caption: features of S4 cells are genes associated with non-sensory epithelium cells (Figures S1B–S1D and **Table S1A**)
Genes (31): ADCK1 ADCY7 ATG13 CCNY CEP83 CPAMD8 DCLK3 DGAT2 EPB41L4B EPG5 FAM167A FGD6 FZD10 GATA3 GK5 GXYLT2 IFI30 KCNG4 MAPK8 MMD2 NEK6 PLEKHO2 RALGDS RASD1 RIPK2 RNF150 SLC29A4 ST3GAL4 TECTB TPH1 TTLL9

Column: NIHMS1839197-supplement-2.xlsx-Table_S1A-Unnamed_155
Caption: features of S4 cells are genes associated with non-sensory epithelium cells (Figures S1B–S1D and **Table S1A**)
Genes (14): AGRN CLSTN1 COL11A1 COL14A1 COL8A2 CPD EGFL6 JAK1 MDK OTOL1 OTOP1 SCG5 TGFB2 VCAN

Column: NIHMS1839197-supplement-2.xlsx-Table_S1A-Unnamed_161
Caption: features of S4 cells are genes associated with non-sensory epithelium cells (Figures S1B–S1D and **Table S1A**)
Genes (571): ACAA2 ACADL ACOT7 ACSBG2 ACTL6A ACTR3 ACYP1 ADD3 ADH5 ADI1 AFAP1 AHI1 AK2 AKAP8L AKR1A1 AKR7A2 ALDH7A1 ANK3 ANP32B ANXA11 ANXA2 ANXA4 ANXA5 AP1S3 AP2M1 AP3S2 APOO ARCN1 ARF1 ARGLU1 ARHGDIB ARHGEF6 ARID4A ARL1 ARL4A ARL6IP5 ARPC4-TTLL3 ARPC5 ARPP19 ARRDC3 AS3MT ASB7 ATF3 ATF4 ATG12 ATG3 ATP13A2 ATP5MC2 ATP5MC3 ATP5MG ATP5PB ATP5PF ATP6V1D BAMBI BBX BCL2 BECN1 BNIP3 BRCC3 BRD10 BRICD5 BTG2 BUB3 BUD31 BZW1 C2CD4A C9orf85 CACYBP CALM2 CAP2 CAPZB CBR1 CBX3 CCDC12 CCDC126 CCND1 CCNH CCNL2 CCSER1 CDC42 CDC42BPA CDC42EP4 CDK2AP1 CDKAL1 CDKN2AIP CETN2 CETN3 CETP CFAP20 CFAP99 CHCHD3 CHKA CHMP3 CHMP5 CIB1 CIB2 CIMIP2A CIRBP CISD1 CISD2 CLK1 CLK4 CLN6 CLTB CNBP CNOT9 COMMD10 COMMD5 COMMD8 COPB2 COPE COPG1 COPG2 COPS4 COQ7 COX7A2L CREB3L2 CREM CTNNB1 CUL1 CUL4A CWC22 CYB5A CYCS DAD1 DCPS DCUN1D2 DCXR DDT DDX17 DGCR2 DHRS7 DHX29 DHX35 DIPK1C DIXDC1 DLG2 DMXL2 DNAJA1 DNAJB13 DNAJB14 DNAJC8 DOK7 DPAGT1 DPCD DRC4 DST DUSP1 DUSP14 DUSP6 DUT DYNC1I1 E2F6 ECHDC3 ECHS1 EDF1 EEF2 EFL1 EGR1 EI24 EIF1 EIF1AY EIF2B2 EIF3M EIF4A2 EIF4E2 ENDOG ENSA EPHA7 ERH ESRP2 EXOC7 EYA4 FADS2 FAM168B FBXO9 FEZ2 FGF10 FKBP3 FNTA FOS FUBP1 FXR1 G3BP1 GABARAPL2 GALNT6 GANC GAS2 GBE1 GCHFR GCSH GDI2 GET4 GFPT2 GLOD4 GLRX2 GNAI2 GNB1 GNG12 GNL2 GOT2 GPAM GPI GPR137B GPX1 GSN GSTA2 GSTK1 GTF2A1 GTF2B GTF2H3 GTF2H5 H3-3B HADH HES5 HEY1 HK1 HM13 HMGN3 HNRNPA2B1 HNRNPA3 HNRNPDL HNRNPH3 HNRNPM HOPX HPCAL1 HS3ST1 HSDL1 ICA1 ID2 ID4 IDH2 IFRD1 IFT52 IL34 ILF2 INTS14 IP6K2 IQCK IRAK2 IRF6 ISL1 ITGB1BP1 JUN KCNJ15 KDELR2 KDM6A KIF19 KIF1B KIF5B KLF13 KLHDC2 KRT19 KRT222 KRT7 LAMTOR3 LAS1L LCORL LDAF1 LRP3 LRRC8C LSM8 LTO1 LUC7L3 LYPLA1 LYSMD2 M6PR MACROH2A1 MAGOH MANEA MAP4 MATR3 MCFD2 MCL1 MDH1 MEAF6 MED30 METRNL METTL9 MGAT5 MICOS13 MID1IP1 MIF MIF4GD MIMS2 MISO1 MLC1 MOV10L1 MPZL3 MRPL10 MRPL17 MRPL45 MRPL46 MRPS16 MRPS18A MTCH2 MTRF1L MYL12A MYL12B NADK NAP1L4 NCBP2 NDUFA8 NDUFA9 NDUFB10 NDUFS4 NDUFS6 NDUFV1 NEDD9 NEFL NENF NIPSNAP2 NKTR NME2 NMI NONO NOP56 NR4A3 NREP NT5C3A NUBP1 NUDT16L1 NUP62 OAZ2 OCIAD1 ODC1 ODF2L OGFR OGT OPTN ORMDL2 OSTF1 OTOA OTUB1 PABPC1 PAIP2 PCYT2 PDE6D PDLIM5 PECAM1 PER2 PFDN5 PGAM1 PGK1 PHB1 PHF10 PHF5A PIAS1 PICALM PIGF PIGY PIM3 PIP4P2 PLAAT1 PLEKHA5 PLEKHB1 PLEKHG1 PLEKHG4 PLIN2 PLSCR5 PNISR POLE3 POLG2 POLR2C POLR2E PPA1 PPP1R1C PPP1R7 PPP2CA PPP6R3 PRDX6 PRKAG2 PRPSAP1 PSMA1 PSMA4 PSMA5 PSMA7 PSMB2 PSMB3 PSMB4 PSMB7 PSMC5 PSMC6 PSMD9 PSMG1 PTGES3 PTP4A1 QDPR QKI RAB18 RAB1B RAB21 RAB4A RAB5C RAB6A RAB7A RABGAP1 RAC1 RAD23B RAF1 RAMAC RAP1B RASSF9 RBM5 RBMX RCAN2 REST RHOA RHOB RNF20 RNF4 RNF7 ROBO2 RPA3 RPE RPL27A RPL7L1 RPS27A RPS27L RRM1 RSBN1L RSRC1 RSRC2 RSRP1 RTF2 RTN1 RWDD4 S1PR1 SAR1A SAT1 SCAMP2 SCCPDH SCLY SCP2 SDCBP SDCCAG8 SDHAF4 SDHB SEC22B SEC62 SELENOF SELENOT SELENOW SERINC1 SF3B5 SF3B6 SIK1 SKP1 SLC18B1 SLC23A2 SLC25A29 SLC2A8 SLC38A2 SLC9A7 SMIM19 SMIM20 SMOC2 SMU1 SNRPD1 SNRPD3 SNX5 SOCS1 SOCS3 SOS2 SOX10 SOX5 SOX6 SPAG9 SPRY1 SPRY2 SPTY2D1 SQSTM1 SRI SRSF1 SRSF2 SRSF3 SRSF5 SSR2 SSR3 SSX2IP ST6GALNAC2 STAU2 STON2 STOX1 STXBP5L SUFU SUPT4H1 TAF13 TALDO1 TBC1D19 TBL1XR1 TET1 TGFBRAP1 TGIF1 THOC2 THRAP3 TIAL1 TIMM17A TMBIM4 TMED10 TMEM130 TMEM135 TMEM14C TMEM184C TMEM242 TMEM35A TMEM50B TMEM9B TMOD3 TMX2 TNRC6B TPD52L2 TPM2 TRA2A TRABD2B TRAPPC2 TRAPPC3 TSC22D1 TSG101 TSPAN6 TST TTYH2 TUBB2A TUBB2B TUBB4B TUBG1 TXN TXN2 TXNDC17 UACA UBE2B UBE2D3 UBE2E2 UBE2H UBE2N UBE2V2 UBXN2A UCHL3 UGDH UQCRB UQCRFS1 USH1C USP6NL VAMP4 VCP VDAC1 VDAC3 VGLL4 VHL VIM VMA12 VPS29 WBP2 WSB1 XKR6 XRCC4 YARS1 YIPF4 YPEL5 YTHDC1 YWHAB YWHAZ ZBTB20 ZCCHC10 ZCCHC24 ZMAT2 ZMIZ1 ZMYND8 ZNF207 ZNF644 ZNF821

Column: NIHMS1839197-supplement-2.xlsx-Table_S1C_Figure_S7B-Figure_S7B
Caption: features of S4 cells are genes associated with non-sensory epithelium cells (Figures S1B–S1D and **Table S1A**)
Genes (564): AAAS ACTR2 ACTR3 ACVR1 ADAM17 ADAMTS1 AGO4 AHCTF1 AK1 AKAP8L AKT1 ALMS1 ANAPC1 ANAPC11 ANAPC15 ANAPC4 ANAPC5 ANAPC7 ANK3 ANKLE2 ANKRD17 ANKRD31 ANP32B ANXA11 APBB1 APBB2 APC APP APPL1 APPL2 ARF1 ARHGEF10 ARL3 ARPP19 ATF2 ATM ATP2B4 ATRX AVEN AZIN1 BABAM1 BACH1 BBS4 BCCIP BCL2 BCL2L1 BECN1 BID BIN1 BIN3 BIRC6 BMP4 BMP7 BNIP2 BOD1 BRCC3 BRD7 BRINP1 BRIP1 BRSK2 BUB3 C2CD3 CABLES1 CALM1 CALM2 CALR CAMK2D CAMK2G CASP2 CAST CCND1 CCND2 CCNG1 CCNG2 CCNI CCNJ CCNJL CCNY CCP110 CDC14A CDC14B CDC16 CDC23 CDC25A CDC26 CDC27 CDC42 CDC73 CDK14 CDK17 CDK18 CDK5RAP2 CDK5RAP3 CDK9 CDKN1B CDKN1C CENPV CENPX CEP120 CEP126 CEP131 CEP152 CEP250 CEP295 CEP63 CEP68 CEP85 CEP97 CETN1 CETN2 CGRRF1 CHAMP1 CHEK2 CHFR CHMP1A CHMP1B CHMP2A CHMP2B CHMP3 CHMP4B CHMP5 CHMP6 CHMP7 CHORDC1 CHTF18 CIRBP CKAP5 CLASP1 CLASP2 CLTC CRADD CREBBP CSNK1D CSNK2A1 CSPP1 CTC1 CTDP1 CTDSPL CTNNB1 CUL3 CUL4A CUL4B DAB2IP DACH1 DBF4 DCTN3 DCTN6 DDB1 DDIT3 DDX3X DGKZ DICER1 DIS3L2 DLG1 DRD3 DRG1 DSCC1 DSN1 DSTN DTL DYNC1H1 DYNC1LI1 E2F3 E2F4 E2F5 E2F6 E4F1 ECD EFHC1 EFHC2 EGFR EIF2AK4 EIF4E EIF4EBP1 EIF4G3 EME2 EML1 EPS8 ERCC3 ERCC4 ERN1 ERN2 ESCO1 EYA1 EZH2 EZR FAM107A FBXL12 FBXL15 FBXL17 FBXL3 FBXO31 FBXO7 FBXW11 FBXW5 FBXW7 FEN1 FGF10 FGFR1 FGFR2 FLCN FOXM1 FZD9 FZR1 GADD45A GAS1 GAS2 GEN1 GIGYF2 GJA1 GNAI1 GOLGA2 GPSM2 GSK3B HACD1 HAUS1 HAUS2 HAUS6 HDAC3 HDAC8 HECW2 HINFP HNRNPU HRAS HSP90AB1 HSPA2 HTT HYAL1 ID2 ID4 IGF1R IK ILK ILKAP ING4 INO80 INSC INSM2 INSR INTS13 IQGAP3 IRF1 IRF6 IST1 ITGB1 JADE1 JMY JTB KAT2B KDM8 KIF13A KIF18A KIF20B KIF2A KIF3A KIF3B KIFC1 KIZ KLF11 KLHL18 KLHL21 KLHL22 KLHL9 KMT2E KPNB1 LARP7 LATS1 LCMT1 LIMK2 LLGL1 LLGL2 LMNB1 LSM10 M1AP MAD1L1 MAD2L1 MAGI2 MAP2K1 MAP3K20 MAP4 MAP9 MAPK15 MAPK8 MAPRE1 MAPRE2 MAPRE3 MAU2 MBD4 MCM4 MCM5 MCM6 MCMBP MDM2 MDM4 MED1 MET MIF MLF1 MLH3 MNAT1 MOV10L1 MRNIP MSH2 MSH3 MSH4 MSH6 MSTO1 MTA3 MYBBP1A MYC MYH10 MYH9 MYO16 MZT1 NAA50 NABP1 NACC2 NAE1 NASP NBN NCAPH NCOR1 NDC1 NDE1 NDEL1 NEK10 NEK11 NEK6 NFATC1 NFE2L1 NIN NME6 NOTCH1 NOTCH2 NPM1 NSFL1C NSL1 NSMCE2 NSUN2 NTMT1 NUBP1 NUF2 NUMA1 NUP62 ODF2 OFD1 ORC3 PAFAH1B1 PARD6B PBX1 PCID2 PCM1 PCNA PCNT PDCD6IP PDE3A PDS5A PDS5B PDXP PEBP1 PHB2 PHIP PIAS1 PIBF1 PIK3C3 PIK3R4 PIN1 PINX1 PKD1 PKN2 PKP4 PLCB1 PLK2 PLK3 PLRG1 PMP22 PNPT1 POC1A POGZ POLA1 POU4F1 PPM1G PPP1R12A PPP3CA PRCC PRKDC PRPF40A PSMC3IP PSMD13 PSME3 PSMG2 PTEN PTPA PTTG1 PURA RAB11A RAB11FIP4 RAB35 RACGAP1 RAD1 RAD17 RAD21 RAD50 RAD51B RAD51C RAD51D RAE1 RALBP1 RAN RANBP1 RB1 RBBP8 RBM38 RCC2 RDX RECQL5 REEP3 RFWD3 RGCC RGS14 RHOA RHOB RHOU RINT1 RIOK2 RIPK1 RNASEH2B RNF4 ROCK1 ROCK2 RPA2 RPL17 RPL23 RPL24 RPRD1B RPS27L RPS3 RPS6 RPS6KA2 RPS6KB1 RPTOR SASS6 SAXO6 SBDS SDCCAG8 SDE2 SEH1L SENP2 SENP6 SETD2 SFPQ SFRP1 SH3GLB1 SIN3A SIRT2 SKIL SKP2 SLC25A33 SLF1 SLF2 SLX4 SMAD3 SMARCAD1 SMARCD3 SMC3 SMC5 SMPD3 SNX9 SON SOX9 SPART SPAST SPDL1 SPHK1 SPICE1 SPIRE1 SPRY1 SPRY2 SPTBN1 SSX2IP STAG1 STAG2 STAMBP STARD9 STMN1 STOX1 STX2 STXBP4 SUN1 SYF2 TACC2 TACC3 TAF2 TAOK1 TAOK3 TBCE TCF3 TCF7L2 TERB1 TFDP1 TGFB2 THBS1 TIPIN TMOD3 TNKS TOM1L1 TOM1L2 TOP2B TPD52L1 TPR TPRA1 TRAPPC12 TRIM36 TRIM37 TRIM71 TRRAP TSG101 TTL TUBG1 TUBGCP2 TUBGCP3 TUBGCP4 TUBGCP5 TXLNG UBB UBE2B UBE2E2 UBE2L3 UBR2 UBXN2B UHMK1 UHRF2 UPF1 USH1C USP19 USP33 USP47 USP51 USP8 UVRAG UXT VCP VPS4A VPS4B WAPL WASHC1 WASHC5 WASL WHAMM WNT5A WNT9A WRAP73 XPC XPO1 XRCC2 XRCC3 YTHDC2 YTHDF2 YWHAH ZFYVE19 ZFYVE26 ZMPSTE24 ZPR1 ZWILCH
